Paper: PMC10990159
Source: Rummagene, which extracts columns of genes from supplementary tables. Genes are given as human symbols even where the study used another organism, and not in the table's order.

Column: pnas.2319055121.sapp.pdf-0-Acid-
Genes (9): APC BRAF CTNNB1 FBXW7 IK KRAS PIK3CA SMAD4 TGFBR2

Column: pnas.2319055121.sapp.pdf-1-sensitivity
Genes (7): APC CTNNB1 FBXW7 IK KRAS PIK3CA TGFBR2

Column: pnas.2319055121.sapp.pdf-15-RER_status
Genes (8): APC BRAF CTNNB1 FBXW7 KRAS PIK3CA SMAD4 TGFBR2
